Paper: PMC7617826
Gene lists read by software from the paper's tables and supplementary files (Rummagene). Names were converted to human gene symbols, whatever the organism studied; row order is not kept.

Column: EMS206349-supplement-Table_S1.xlsx-Data-Genes
Genes (1764): A2ML1 AAAS AAMDC AARS2 AASDHPPT ABCB7 ABCD3 ABCE1 ABCF1 ABCF2 ABHD12 ABLIM1 ABRACL ABT1 ACAA1 ACAA2 ACAD9 ACADM ACADSB ACAP1 ACAT1 ACBD3 ACCS ACLY ACO2 ACOT13 ACOT7 ACOT8 ACOT9 ACOX1 ACOX3 ACP1 ACSF2 ACSF3 ACSL3 ACSL4 ACTL6A ACTR1A ACTR2 ACTR3 ACYP2 ADAR ADD1 ADNP ADPGK ADRM1 AFDN AFG3L2 AGK AGPAT2 AGPS AHCY AHCYL1 AHNAK AIFM1 AIMP1 AIP AK2 AKAP1 AKAP12 AKAP13 AKAP8 AKAP8L AKR1A1 AKR1B1 AKR7A2 ALDH18A1 ALDH1B1 ALDH2 ALDH3A2 ALDH4A1 ALDH5A1 ALDH6A1 ALDH7A1 ALDH9A1 ALG5 ALKBH2 ALKBH5 ANAPC10 ANK3 ANKLE2 ANKRD40 ANLN ANP32A ANP32B ANXA1 ANXA11 ANXA13 ANXA7 AP1M1 AP2M1 AP3S1 APOBEC3C APOL2 APRT AQR ARF5 ARFGAP1 ARFIP1 ARFIP2 ARG1 ARGLU1 ARHGAP21 ARHGDIA ARID1A ARID1B ARK2N ARL1 ARL15 ARL6IP4 ARL8A ARL8B ARMCX3 ARPC1A ARPC3 ARPC4 ARPC5 ARPC5L AS3MT ASAH1 ASPH ASPRV1 ASRGL1 ATAD1 ATAD3A ATAD3B ATG3 ATG4B ATIC ATOX1 ATP1B1 ATP1B3 ATP2C1 ATP5F1A ATP5F1B ATP5F1C ATP5F1D ATP5ME ATP5MF ATP5MG ATP5MK ATP5PB ATP5PD ATP5PF ATP5PO ATP6V1B2 ATP6V1E1 ATP6V1G1 ATP6V1H ATP7A AURKA AURKB AZGP1 B2M B3GLCT B4GAT1 BAG2 BAG3 BAG4 BAIAP2L1 BANF1 BARD1 BASP1 BAZ1A BAZ1B BBX BCAP31 BCAS2 BCCIP BCOR BKGD BLM BLMH BLOC1S2 BMS1 BNIP1 BOD1L1 BOLA1 BOLA2 BOLA3 BORCS5 BPTF BRI3BP BSG BST2 BTF3 BUB3 C1orf122 C1orf174 C1orf21 C1orf35 C5orf24 C8orf82 C9orf40 CA12 CACYBP CALD1 CALML3 CALML5 CALR CALU CAMK2D CAMK2G CAND1 CAP1 CAPN1 CAPN2 CAPNS1 CAPRIN1 CAPZA2 CARHSP1 CASP14 CAST CAT CAVIN1 CBR4 CBX1 CBX2 CBX5 CBX8 CC2D1A CCAR1 CCAR2 CCDC47 CCDC50 CCDC8 CCNB1 CD276 CD44 CD99 CDC20 CDC37 CDC42 CDC5L CDC73 CDCA8 CDK1 CDK5RAP3 CDK7 CDK9 CDKAL1 CDKN2A CDKN2AIP CDS2 CDSN CDX2 CECR2 CELF1 CEND1 CENPF CEP131 CEP170 CEPT1 CFAP263 CGGBP1 CHAF1A CHAF1B CHCHD1 CHCHD3 CHCHD4 CHCHD6 CHD4 CHEK1 CHERP CHMP1A CHORDC1 CHTOP CIRBP CISD1 CISD2 CKAP2 CKAP4 CKAP5 CKM CLASP2 CLCC1 CLIC1 CLINT1 CLPB CLPP CLPTM1 CLPX CLTA CLTB CMBL CMC1 CMPK1 CMTR1 CNBP CNN3 CNOT1 CNOT12 CNP COA7 COASY COBL COIL COPA COPB1 COPS3 COPS5 COQ6 COQ8A CORO1C COX17 COX20 COX4I1 COX5A COX7A2 COXFA4 CPD CPNE1 CPOX CPPED1 CPSF6 CPSF7 CPT1A CPVL CRACD CREBBP CRIP2 CRKL CRNN CS CSDE1 CSK CSNK2A1 CSNK2A2 CSNK2B CSRP1 CSRP2 CST6 CSTA CSTB CSTF1 CSTF2 CSTF2T CSTF3 CTBP2 CTDSP1 CTNNA1 CTNND1 CTSA CTSB CTSC CTSD CTSL CTSV CTSZ CUL3 CUL4B CUL5 CWC15 CYB5B CYB5R3 CYC1 CYCS CYFIP2 CYRIB DAP3 DARS2 DAZAP1 DBN1 DBNL DBT DCAF7 DCD DCTN1 DCTN2 DCTN5 DCXR DDB1 DDOST DDX18 DDX20 DDX23 DDX24 DDX27 DDX41 DDX47 DDX54 DDX56 DECR1 DECR2 DEK DENND2A DENR DGUOK DHCR7 DHPS DHRS2 DHRS7B DIDO1 DIMT1 DIS3 DKC1 DLAT DLD DLG1 DLG3 DLST DMAP1 DMTN DNAJA1 DNAJA2 DNAJB1 DNAJB11 DNAJB12 DNAJC11 DNAJC2 DNAJC21 DNAJC7 DNAJC9 DNASE2 DNM1L DNMT1 DNTTIP2 DPM1 DPYSL3 DRG1 DSC1 DSC3 DSG1 DSG2 DSTN DTNA DUSP14 DUSP3 DUT DYNC1I2 DYNC1LI2 DYNLL1 EBNA1BP2 ECH1 ECHS1 ECI1 ECI2 ECM1 EDC4 EDN3 EEF1E1 EFNB1 EFNB2 EGFR EGLN1 EHD1 EHMT1 EHMT2 EIF2AK2 EIF2B1 EIF2B4 EIF2S1 EIF2S2 EIF2S3 EIF3A EIF3B EIF3D EIF3F EIF3G EIF3H EIF3I EIF3J EIF4E EIF4E2 EIF4G1 EIF5B ELAC2 ELF1 ELF2 ELOA ELOB ELOVL1 ELOVL5 EMD EMG1 ENAH ENDOD1 ENY2 EP400 EPB41L2 EPB41L3 EPB41L5 EPDR1 EPHA2 EPS15L1 ERAL1 ERBIN ERCC3 ERLIN1 ERLIN2 ERO1A ERP29 ERP44 ESCO2 ESRRA ESYT1 ESYT2 ETF1 ETFA ETFB EXD2 EXOSC10 EXOSC3 EXOSC4 EXOSC6 EYA3 EZR F11R FABP4 FABP5 FAF2 FAHD1 FAM120A FAM162A FAM168A FAM169A FAM76B FARS2 FARSA FARSB FAS FASTKD5 FBXO22 FBXO3 FDX1 FDXR FECH FEN1 FGF2 FH FHL1 FIP1L1 FKBP1A FKBP4 FKBP5 FKBP8 FLII FLOT1 FLOT2 FLYWCH2 FN3K FN3KRP FNBP4 FNDC3A FNDC3B FRG1 FSCN1 FSTL1 FTH1 FTO FTSJ3 FUBP1 FUBP3 FXR1 FXYD6 FYCO1 G3BP2 G6PD GADD45GIP1 GALK1 GAN GANAB GAP43 GATA2 GATA6 GATAD2A GATAD2B GATD1 GBA1 GBE1 GBF1 GCAT GCC2 GCDH GCN1 GDPD3 GEMIN5 GEN1 GFER GFM1 GFPT1 GGA1 GGCT GGH GHDC GID8 GIGYF2 GINS2 GLDC GLIPR2 GLO1 GLRX GLRX3 GLRX5 GLS GLUD1 GLUL GLYR1 GMDS GMPS GNA11 GNA13 GNAI1 GNAI2 GNAQ GNAS GNB1 GNB1L GNB2 GNG12 GNG2 GNG5 GNG7 GNL2 GOLGA2 GOLGA3 GOLGA4 GOLGA7 GOLGB1 GOLPH3 GOT2 GPD1L GPD2 GPHN GPI GPKOW GPS1 GPX1 GPX8 GRB2 GRHPR GRIPAP1 GRPEL1 GRPEL2 GRSF1 GRWD1 GSDMA GSPT1 GSPT2 GSR GSTK1 GSTM3 GSTO1 GSTP1 GTF2B GTF2H1 GTF2H3 GTF2H4 GTF3C1 GTF3C2 GTF3C3 GTF3C4 GTF3C5 GTSE1 H1-0 H1-10 HACD3 HACL1 HADH HADHA HADHB HAGH HAT1 HBA1 HBB HCCS HCFC1 HDGF HDGFL2 HDGFL3 HDHD2 HDHD3 HDHD5 HDLBP HEXIM1 HIBADH HINT1 HK1 HK2 HLA-A HLA-B HLA-C HMGA2 HMGCL HMGCS1 HMGN1 HMOX2 HNRNPLL HP1BP3 HPRT1 HSCB HSD17B10 HSD17B11 HSD17B12 HSD17B4 HSD17B7 HSD17B8 HSDL2 HSPA4L HSPB1 HSPE1 HUWE1 IARS1 IARS2 IBA57 IDH1 IDH2 IDH3A IDH3B IK IKBIP IKBKG IL37 ILKAP IMMP1L IMMT IMP3 IMP4 IMPDH1 IMPDH2 INCENP INF2 ING3 INPPL1 INTS12 INTS13 INTS3 IPO11 IPO5 IPO9 IQCC IQGAP1 IRF2BP2 IRF2BPL ISCA1 ISCA2 ISOC1 ISOC2 IVNS1ABP IWS1 JCAD JPT2 JUN JUP KDM2A KDM3B KIF11 KIF20A KIF22 KIF23 KIF2A KIF2C KIF4A KIF5B KIF5C KIFC1 KLC1 KLC2 KMT2A KNSTRN KPLCE KPNA1 KPNA4 KPRP KRT78 KTN1 LACTB2 LAMC1 LAMP1 LAMTOR1 LAMTOR3 LAMTOR4 LAMTOR5 LANCL1 LANCL2 LAP3 LARP1 LARP4 LARP7 LASP1 LBR LCN1 LDAH LDLRAP1 LEMD3 LETM1 LGALS1 LGALS3BP LGALS7 LIG1 LIG3 LIMA1 LIN7C LLGL1 LLPH LMNA LMNB1 LONP1 LONP2 LPCAT2 LRPAP1 LRPPRC LRRC41 LRRC47 LRRC59 LRRC8C LRRFIP1 LSG1 LSM12 LSM14A LSM14B LSM3 LUC7L LUZP1 LYAR LYN LYPLA1 LYPLAL1 LYRM4 LYRM7 LYSMD2 LYZ MACF1 MACO1 MACROD1 MACROH2A1 MAGED1 MAGED2 MAP2K3 MAP4K4 MAP7D2 MAP9 MAPK1 MAPK3 MAPKAP1 MARCKS MARCKSL1 MARS2 MAT2A MAT2B MAVS MBD3 MBLAC2 MBNL1 MBNL2 MBOAT7 MCAM MCAT MCCC1 MCCC2 MCM4 MCM5 MCM6 MCMBP MCTS1 MDC1 MDH2 MEAK7 MECP2 MED1 MED10 MED15 MED25 MED8 MEPCE MET METTL14 METTL15 METTL26 MFN2 MGA MGAT1 MGME1 MICOS13 MICU1 MIDEAS MIF MKI67 MLEC MLF2 MMAB MMP14 MMP15 MMP24OS MMUT MOGS MPG MPHOSPH10 MPLKIP MPP1 MPP7 MPST MPZL1 MRE11 MRFAP1 MRGBP MRPL12 MRPL14 MRPL15 MRPL16 MRPL2 MRPL23 MRPL28 MRPL30 MRPL32 MRPL33 MRPL37 MRPL40 MRPL41 MRPL45 MRPL46 MRPL47 MRPL48 MRPL49 MRPL50 MRPL53 MRPL54 MRPS11 MRPS14 MRPS17 MRPS18B MRPS21 MRPS23 MRPS27 MRPS30 MRPS31 MRPS33 MRPS34 MRPS35 MRPS5 MRPS7 MSH2 MSL1 MSRB2 MT-CO2 MTA1 MTA2 MTAP MTCH2 MTDH MTFMT MTFR1 MTG1 MTHFD1L MTHFD2 MTMR1 MTPAP MTPN MTREX MTX1 MUCL1 MVB12A MXRA7 MYOF MZT2B NAA10 NABP2 NADK2 NAP1L4 NAPA NARS2 NAT10 NAXE NBN NCAM1 NCBP1 NCBP3 NCCRP1 NCEH1 NCLN NCOR1 NCOR2 NDRG1 NDUFA10 NDUFA2 NDUFA5 NDUFA7 NDUFA8 NDUFA9 NDUFAF4 NDUFAF7 NDUFB10 NDUFB11 NDUFS1 NDUFS2 NDUFS3 NDUFS6 NDUFS7 NDUFS8 NDUFV1 NDUFV2 NECTIN2 NELFA NELFB NELFE NF2 NFS1 NFU1 NHERF2 NIBAN1 NIFK NIPBL NIPSNAP1 NKAP NKRF NLE1 NMD3 NME3 NNT NOC4L NOL7 NOM1 NOP14 NOP2 NOP53 NOP56 NOP58 NOSIP NPEPPS NPM3 NRAS NRGN NSD1 NSD2 NSDHL NSF NSUN2 NT5C3A NT5DC2 NTHL1 NTPCR NUBPL NUDC NUDT16L1 NUDT21 NUDT8 NUDT9 NUFIP2 NUMA1 NUP107 NUP133 NUP153 NUP155 NUP160 NUP188 NUP205 NUP210 NUP214 NUP35 NUP43 NUP50 NUP54 NUP58 NUP62 NUP88 NUP93 NUP98 NUSAP1 OAT OCLN OGDH OGFR OGT OLA1 OPA1 OSBP OSBPL11 OSBPL8 OSBPL9 OSGEPL1 OSTC OSTM1 OTUB1 OXCT1 OXNAD1 OXSM P4HB PACSIN3 PAF1 PAFAH1B2 PAIP1 PAK2 PALM PALM2AKAP2 PALS1 PAM16 PARD3 PARK7 PARN PARP16 PARS2 PAWR PBK PBXIP1 PCCB PCK2 PCLAF PCMT1 PCNA PCYOX1 PCYT1A PDCD4 PDCD6 PDCD6IP PDHA1 PDHB PDHX PDIA3 PDIA4 PDK3 PDLIM1 PDLIM5 PDS5A PDSS2 PECR PEF1 PEPD PES1 PEX14 PEX19 PFDN1 PFDN2 PFDN4 PFDN5 PFDN6 PFKP PFN2 PGAM1 PGAM5 PGK1 PGLS PGP PGRMC1 PGRMC2 PHB1 PHB2 PHC2 PHF2 PHF3 PHF5A PHF6 PI4K2A PICALM PIMREG PIP PIP5K1A PISD PITPNB PITRM1 PKIG PKP1 PKP2 PKP3 PKP4 PLEC PLEKHG3 PLIN3 PLOD1 PLOD2 PLP2 PLPBP PLPP6 PLS3 PM20D2 PMF1 PMM2 PMPCA PMPCB PNKD PNP PNPLA6 PNPO POF1B POLA1 POLD3 POLDIP2 POLDIP3 POLR1A POLR1D POLR1F POLR1G POLR2A POLR2H POLR2I POM121C PPA1 PPA2 PPFIA1 PPIB PPIL1 PPIL2 PPIL3 PPM1A PPM1G PPME1 PPP1R10 PPP1R12A PPP1R18 PPP1R8 PPP3CA PPP3R1 PPP5C PPP6R3 PPT1 PRAF2 PRC1 PRDX5 PREB PREPL PRIM1 PRKAA1 PRKAR1A PRKAR2A PRKCA PRKCI PRKCSH PRMT1 PRMT5 PRPF19 PRPF38B PRPF40A PRPF40B PRPF6 PRPS1 PRPSAP2 PRR12 PRRC2A PRRC2B PRRC2C PSIP1 PSMA1 PSMA2 PSMA3 PSMA4 PSMA5 PSMA6 PSMA7 PSMB1 PSMC1 PSMC3 PSMC4 PSMC5 PSMC6 PSMD1 PSMD11 PSMD13 PSMD2 PSMD3 PSMD4 PSMD6 PSMD7 PSME1 PSME3 PSME3IP1 PSMF1 PSMG1 PSPC1 PTBP3 PTCD3 PTGES3 PTK7 PTMA PTPN1 PTPN11 PTRH2 PUS1 PYCR2 QKI QSER1 QSOX2 QTRT2 RAB10 RAB11FIP1 RAB11FIP5 RAB13 RAB14 RAB18 RAB1A RAB1B RAB21 RAB2A RAB32 RAB35 RAB5A RAB5B RAB5C RAB7A RAB8A RAB9A RAB9B RABL6 RAC1 RAC2 RACGAP1 RAD21 RAD23B RAD50 RAE1 RAI1 RAI14 RALB RANBP1 RANBP2 RANBP6 RANGAP1 RAP1A RAP1B RAP2B RBBP6 RBM14 RBM15 RBM22 RBM25 RBM26 RBM27 RBM28 RBM33 RBM8A RBPJ RBX1 RCC1 RCN1 RCN2 RDH13 RECQL RECQL4 RFC1 RFC2 RFC3 RFC4 RHOA RHOG RHOT1 RHOT2 RIF1 RIOX2 RNASE7 RNF11 RNF169 RNF2 RNF20 RNF214 RNF40 RNH1 RNMT RNPEP RNPS1 ROCK2 RP2 RP9 RPA1 RPGRIP1 RPIA RPL10A RPL13A RPL30 RPL36 RPN1 RPP30 RPRD1A RPRD1B RPS15 RPS19BP1 RPS21 RPS29 RRAS RRAS2 RRBP1 RRM1 RRP1B RSL1D1 RTCA RTCB RTF1 RTF2 RTN3 RTRAF RXRA S100A10 S100A11 S100A14 S100A16 S100A7 S100A8 S100A9 S100P SACM1L SAFB SAFB2 SAMHD1 SAMM50 SARNP SARS2 SART1 SART3 SBSN SCAF8 SCFD1 SCLY SCML2 SCPEP1 SCRIB SDE2 SDHA SDHAF2 SDHB SDR9C7 SEC16A SEC22A SEC22B SEC23A SEC23B SEC23IP SEC24B SEC24C SEC61B SEC61G SEC62 SEC63 SEH1L SELENBP1 SELENOF SEMG1 SEMG2 SENP1 SENP2 SEPTIN11 SEPTIN2 SEPTIN6 SEPTIN7 SEPTIN8 SEPTIN9 SERPINB1 SERPINB12 SERPINB2 SERPINB3 SERPINB4 SERPINB6 SERPINB8 SERPINH1 SETD1A SF1 SF3A3 SF3B4 SF3B6 SFXN1 SFXN2 SFXN4 SGPL1 SH3GL1 SHC1 SHMT2 SIN3A SIPA1L3 SIRT5 SKIC8 SLBP SLC16A1 SLC25A1 SLC25A10 SLC25A11 SLC25A12 SLC25A13 SLC25A24 SLC27A4 SLC35F6 SLC39A7 SLC3A2 SLIRP SLK SLTM SLU7 SMAD2 SMAD3 SMARCA5 SMARCC1 SMARCC2 SMARCD2 SMARCE1 SMC1A SMC2 SMC3 SMC4 SMCHD1 SMNDC1 SMS SNAPIN SND1 SNRPC SNRPE SNRPF SNTB1 SNU13 SNW1 SNX18 SNX27 SNX9 SOD1 SORT1 SOX3 SP1 SP2 SPAG5 SPAG7 SPDL1 SPECC1 SPEN SPR SPRR3 SPTBN1 SPTBN2 SPTLC1 SPTY2D1 SQLE SQSTM1 SRC SREK1 SRP54 SRP68 SRP72 SRP9 SRPRA SRPRB SRRM1 SRRT SRSF11 SRSF5 SRSF9 SSB SSBP1 SSNA1 SSR3 SSRP1 ST7 STAT1 STAU1 STEEP1 STIM1 STIP1 STOML2 STRN STUB1 STX10 STX18 STX5 STX7 STXBP3 SUCLA2 SUCLG1 SUGP1 SUGP2 SUGT1 SULT1A1 SUMO1 SUPT5H SURF4 SVIL SVIP SYMPK SYNE2 TACO1 TADA1 TADA2B TAF10 TAF8 TARS1 TARS2 TASOR2 TBC1D24 TBCB TBCC TBL2 TCEA1 TCEAL4 TCERG1 TCF20 TCF25 TECR TES TEX264 TFAM TFRC TGM1 TGM3 THEM6 THNSL1 THOC2 THOC3 THYN1 TIMCC TIMM13 TIMM17B TIMM21 TIMM44 TIMMDC1 TIPRL TJP1 TJP2 TK1 TLE3 TLN1 TMCO1 TMED1 TMEM109 TMEM177 TMEM209 TMEM43 TMLHE TMPRSS9 TMT1A TMTC3 TMUB1 TMX1 TMX2 TMX3 TMX4 TNFAIP2 TNFRSF10A TNNC2 TNPO1 TNRC6B TOE1 TOLLIP TOMM20 TOMM22 TOMM40 TOMM70 TOP1 TOR1AIP1 TOR1AIP2 TP53 TP53BP1 TPI1 TPM2 TPP2 TPR TPX2 TRA2B TRABD TRAPPC12 TRAPPC3 TRIM25 TRIM33 TRIP12 TRIR TRMT10C TRMT11 TRMT112 TRMT1L TRMT61B TRMU TRUB1 TSG101 TSLIG2 TSLIG3B TSR1 TST TTLL12 TWF1 TXN2 TXNDC12 TXNDC5 U2AF2 U2SURP UBA5 UBA6 UBAP2 UBE2B UBE2I UBE2L3 UBE2M UBE2N UBE3A UBE4A UBN1 UBR7 UBTF UBXN4 UBXN7 UCHL1 UFC1 UFM1 UGGT1 UHRF1 UMPS UNG UPF1 UPP1 UQCC2 UQCRC1 UQCRC2 USO1 USP30 USP39 USP5 USP7 UTP14A UTRN VAMP7 VAPA VAPB VARS1 VBP1 VDAC1 VDAC2 VDAC3 VEZF1 VMA12 VPS28 VPS35 VPS37B VPS37C VRK2 VRK3 VTA1 WAC WAPL WARS1 WBP2 WDR1 WDR33 WDR45B WDR48 WDR5 WDR70 WDSUB1 WFS1 WIZ XPO1 XRCC4 XRN1 XRN2 YEATS4 YIPF5 YLPM1 YTHDF1 YTHDF2 YY1 ZBTB10 ZC3H11A ZC3H14 ZC3H3 ZC3H4 ZC3HAV1 ZC3HC1 ZCCHC17 ZDBF2 ZFAND6 ZFP91 ZFR ZHX1 ZHX2 ZMYM4 ZNF185 ZNF207 ZNF281 ZNF318 ZNF503 ZNF512B ZNF579 ZNF608 ZNF638 ZNF703 ZZZ3

Column: EMS206349-supplement-Table_S2.xlsx-Data-Gene_names
Genes (148): ACACA ADAMTS6 AGFG1 AHCY AKAP12 ALDOC ANXA1 ANXA2 AP3B1 AP3D1 AP3S1 APBB1IP ARHGAP1 ARHGEF18 ARL4A ARMC8 ARMCX5 BICC1 BPIFB4 CACNA2D1 CAMKK1 CC2D1A CCT8 CFAP100 CHD5 CISD2 CLINT1 CLUL1 COL24A1 COPZ1 CUL3 DDX18 DHCR7 DHTKD1 DNAH10 DNAJC27 DPYSL2 DSG1 DSP EDC3 EFCAB8 EMD EPS15L1 ESYT1 FAM91A1 FARSB FLNA GABRG1 GOLGB1 GRIPAP1 GSTP1 HASPIN HCFC1 HDLBP IGBP1 IGF2R IGSF8 IZUMO3 JAKMIP2 KDM1B KRT1 KRT10 KRT14 KRT16 KRT17 KRT18 KRT2 KRT5 KRT78 KRT8 KRT9 KTN1 LAMTOR1 LBR LRRC30 MAP1B MAP4 MARK4 MCCC1 MOB3C MOCS1 MRE11 MYO6 NACC1 NCOA7 NCOR2 NDUFA13 NDUFV1 NFKB2 NLRP7 NSMCE2 PC PCCA PCDHB6 PDCD5 PDLIM1 PFKM PGBD5 PHLPP2 PICALM POLR3G PSMC5 PTPN1 RAB2B RALY RIN3 RNF40 RUBCNL RYR2 S100A9 SCAMP1 SCFD1 SCYL2 SEC22B SF3B3 SLC25A5 SNX1 SNX2 SNX3 SPAG9 SRPRA ST3GAL1 ST6GAL1 STX10 STX6 STX8 SYAP1 TAGLN2 TMF1 TP53BP1 TPD52L2 TRIM28 TRIM59 TRIP11 TSHZ2 TSLIG3A TXN UPF1 VAV2 VIM VPS18 VPS51 WDFY1 WDR11 XPNPEP3 ZC3HAV1 ZFYVE1 ZMYM4

Column: EMS206349-supplement-Table_S2.xlsx-Positive_interactors-Mass_spectrometry_data_from_ATG9A_proximity_labelling
Genes (25): ACACA AGFG1 AP3S1 DDX18 DSG1 EPS15L1 ESYT1 FLNA GABRG1 KRT1 KRT10 KRT2 KRT9 MCCC1 MOB3C PC PCCA PICALM SNX3 SRPRA SYAP1 TAGLN2 TPD52L2 UPF1 ZFYVE1
